Paper: PMC13156074
Gene lists read by software from the paper's tables and supplementary files (Rummagene). Names were converted to human gene symbols, whatever the organism studied; row order is not kept.

Column: ACEL-25-e70494-s001.xls-0_ApoE2_vs_ApoE4_sig_genes-gene
Genes (803): MAFG PPP1R15A SP8 ONECUT3 LNX1 FRMD4A ATP5MC1 GPR162 TRAPPC1 ZNF254 DCXR CAPN2 VAT1 PKIA GNAS PLPPR4 GNAO1 MGAT4C HTN3 PTMS PCNX2 RNASEH2B ENC1 INPP5F RAMP1 PLAAT3 CHODL EXOSC4 CNTNAP2 RPL30 TUBA4A ADGRL4 EIF3K ELOVL5 ZNF608 PAM LY6E KLF13 TSPAN13 PLPPR2 GPR88 TOMM7 BZW2 ETV4 NDUFB1 RAB30 TRIQK UQCRC2 CALM3 SSR2 RPH3A FRRS1L LGI2 INPP5J GNB4 OSBPL8 TLE5 BTG1 PMAIP1 WIPI1 TPD52L1 TMOD1 IGSF10 FBXO2 ALCAM PRKCZ CRYM GSTP1 FAM13C YPEL2 PACSIN2 RPLP1 MAP2K6 IGSF3 RPRM TMBIM6 RXRG CSRNP3 CLSTN2 NES TSC22D1 LMF2 GTF2H5 NPC2 FEZ1 SYN3 ATP6AP2 ADARB1 VPS13C CHM TMEM47 DLX1 NEFL NAV2 SLIT2 RPL5 ST8SIA1 JAKMIP2 JPH4 SYT1 MYL12A POU3F2 RPL28 UBE2H SERTAD1 CORO1C TMEM167A SOX4 ITSN2 PENK NCS1 NAB1 RPL23 CISD2 ARHGDIG STC1 CBX3 SNX7 BEX2 PRR7 PTPRO SLC7A14 CIB1 PAG1 MGLL PRKACB DCX C12orf57 PTPRG MED12L BTF3 PAFAH1B3 SYNGR3 ATP5F1D NT5C DUSP6 MPC2 RAB9A PTTG1IP FNDC4 RPS14 AEN LDLR TIMP1 DLG2 SCAF11 GABRA5 MT3 RPL32 LHFPL6 THSD7A FTL WIPF3 SNX10 INPP1 ZSCAN1 LIMA1 SYT5 PTPRN2 CPLX1 ONECUT2 EPHA7 TRMT11 SOSTDC1 CUTA PCDHA6 TPM3 PCDH10 SLC1A1 SLC18A3 ADGRB2 CPNE5 CD99 CYP46A1 SEC24D REPS2 RPL4 S100A6 GRID2 SERPINI1 NLRP1 B2M CTNNAL1 GRIN2A ZFHX3 DLX5 HMGXB3 GABRB1 GAMT CDH7 COX7A2 NDST3 EEF1A2 ITPRID2 KIF5B CACNA2D1 ID4 ARHGAP10 DNASE2B NDUFB10 ZNF467 TMCC3 LAGE3 BCL11A ONECUT1 CYRIA ATP1B3 CEBPZOS UTRN TENM2 SPAG7 CDH4 RPL35A GRIA1 ANXA5 EEF1A1 CLVS2 PMF1 SORBS2 RTN1 ECI1 MGST3 OLFM2 DPYSL4 RBP1 FRMD3 TTYH1 ATP5PD RB1 CHD3 MYT1L CD63 GPM6A PDGFD TRHDE PTPRD CASP3 RPL34 RPS25 FOXG1 ATP1A1 PNOC CHD5 SOX11 MGST1 LMAN1 PBX1 FABP7 CDKN1B SCRT2 ADCY1 RMDN1 PLPPR1 LMO3 PITHD1 RPS3 SMIM29 HOXB2 COL4A6 SLC3A2 GCH1 KLF6 ATP6V0E2 GNG3 WSB1 ZFHX2 TDRD9 ENO1 ARID5B HAP1 GLRX3 TH CACNA1G PFDN2 S100A11 RELN STX3 NKAIN3 VSNL1 PDLIM7 SERPINE2 IER2 GRIN2B XPR1 ADAMTS5 HS6ST2 KCTD16 ARL4A FAU NRIP1 CLIC1 CALCB CELF2 LAMP5 SEC14L1 DNER ETFB MORF4L2 PCP4 ATP2B1 UNC5C HMGN3 ECHDC1 EPCAM BCOR CDKN1A ECM1 CHMP2A STMN4 FADS2 RNF187 GRIA4 RASSF8 DCPH1 PPFIA2 RAD23B ILDR2 CRHBP TNFRSF10B TMSB15A LIFR GLS RDH11 SCN9A TFRC PAX6 DDX3X PPP1CA LY6H NDUFA13 CRH RAB31 GOLGA7B HTN1 ADARB2 PIK3R1 FERMT2 NRP1 NLGN4X CDKN1C GPR85 DHRS7 TUBB2B CHST1 RASEF NME3 MAML2 BASP1 SLC25A13 GLRA2 LCORL RAB9B M6PR FLRT3 RBMS1 TIMP2 IGFBP2 NELFE ELAVL2 TMEM178B EBP NTS FKBP5 CPTP DIPK1B EVL ZCCHC12 OLFM1 RAD51C CPNE3 EFNA5 NSG2 INSR RASGRF1 UTS2 DUSP23 GNG5 PHLDA2 RPS13 LRRTM4 NRGN CLASP2 PTHLH KCND2 PDZRN4 DLGAP1 H2AJ MBNL1 DOC2B DPF1 PSMB7 TAC3 SPATS2L LRRN3 PODXL2 AOAH SEMA3C SST BCL11B RAP1GDS1 POU3F3 RNASET2 LRRC39 PRXL2A MYH9 DOCK5 ARHGAP36 FOXP1 RPL29 RTL8A SLITRK5 PDK2 MLLT3 MYO6 MAPT PPM1K RDX SLA ATF4 EZR GPRIN3 GMPR2 PID1 SRD5A3 PBX3 RPS2 CNIH2 PKN2 SPECC1 EIF1AX HPCA NALCN NEFM PAWR LYPD1 SCG2 RPL36A MICOS13 ZEB2 NIPAL1 MAP7D2 PGAP4 MEIS1 ANXA1 YBX3 TLCD3B IGFBP6 PAQR3 ATF5 NRXN3 SHC2 UBA52 AFF3 RPS23 CXXC5 UNC13A SSTR2 SFXN4 UTS2B ATXN1 UNC13C NDUFS1 RPL14 BARX1 SEMA5A NOM1 GADD45A CALB1 MAP2 TCEAL1 TCEAL3 KCNMB2 SFRP2 TBL1X CHCHD2 ELAPOR1 PKIB CHCHD5 PRDX4 RABGAP1L OFD1 DPYSL2 DLL3 SEMA4D UPP1 SEMA3D CHML OCIAD2 ASIC2 MARCKS TUT4 GUCY1A2 SOX2 KDM5C TENT5A NCAM2 MEIS2 PEBP1 PDZD11 PTPRN ZNF785 ITGB1 RPS8 CDC26 YWHAG NEGR1 CENPV RBFOX1 KCNK1 CHIC2 IL1RAPL1 COX6B1 RBP4 POU6F2 NPY MEST SCML1 RPL39 GAL SETBP1 NTRK3 PFN1 TMEM160 COL1A2 WEE1 BBLN CCDC50 RPS24 KCNJ6 KCNA1 TAC1 KIF1A FSTL5 PAK3 PGM2L1 RIPOR2 SORCS2 SNTG1 ACP5 PLPPR3 SLC35D2 MARCKSL1 PCSK1N TMEM35A RPL15 ZNF703 GRIK1 SEMA6A RGS4 SCN3B MTCL1 CHD4 RAB3A DCLK1 CHGB FBXW7 LRRC26 ZFYVE16 TXNIP TSPAN7 RPL37 DNAJC1 LMO4 NDUFB6 EGR1 PPP2R3A PIM3 IAH1 SMS RNF152 LRRC24 GAS7 NCAN DNPH1 SCRG1 MBP NGFR SH3BGRL3 CLGN LSM5 ARL4C FAT3 ANXA2 PSMD10 SPTSSA RPL10 MYL6B VPS26C MZT2B CHD7 APOC1 COL8A1 PFKM NEBL TTN NRCAM AHI1 KCNIP1 CDK5 ZNF562 DDAH1 PLCL2 ARPC5L HCFC1R1 GEM STXBP6 CDH8 TSPAN18 LMNA RFTN1 ROBO2 TJP1 LSAMP SCPEP1 ZNF280D HES6 ISL1 PLAGL1 PHLDA1 SEMA3E ZNF432 DLK1 CD276 TSC22D3 DLX2 C12orf75 EMB NRG1 VWC2 VIM SLC22A17 CDR2L GPATCH2 EEA1 SPARC ZNF385D CNIH4 BICD1 RHOC GSTT2B LHX8 PRKAR2B PPP2R2B PEG10 SCD5 ACTN4 TMSB4X PALMD POFUT4 NMU HSPA1A SNCA VGF PCDH15 ANP32E EXOSC1 COMT CACNG8 C1orf21 JUN NUDT1 PEX16 REEP3 VSTM2L TUBA1A GABRB3 PPP1R9A SPHKAP SHD BTN2A1 CCDC167 GPR27 KIF5C PTPRF CTTN IGF2R MAPKAPK2 IFT57 CCNB1IP1 NTM DCBLD2 TAOK3 RPAIN LRRTM1 CSAD UCHL1 RPS27L LRFN5 PTPN5 FXYD7 NDRG2 BEX4 KCNQ3 PRKCB CCND2 EXOC6 THY1 CASK SCAMP1 SINHCAF SLITRK2 DTYMK HES4 RACK1 LINGO1 ATP2B2 GPM6B ATG4A SIX3 WFDC2 NNAT SPP1 RPS21 SQSTM1 PLPPR5 ACSL4 NRXN2 ARHGAP21 MCUR1 NR2F2 RIOK3 CALD1 WNT4 DLX6 VCL PXDN FOXN3 SLC8A1 COX7C KCNK12 TUB ISLR2 CMIP ABCA5 SMPD3 CAST CRIM1 NSG1 NR2F1 EBF1 AKAP6 COX6A1 DDT GET1 RPS27A NUCB2 RPL26 TNFRSF12A CLU RPS12 MXI1 LRRTM3 CCNI DNAJC10 GOLGA3 ZNF503 NUP93 ZFHX4 CPVL PDIA3 RPS19 COX5B IGFBP5 TAGLN3 ZNF428 STMN1 NREP SMC1A FHL2 PPP1R14C TENM3 SEMA6D TUBA1B MDK MYH8 SDR39U1 POLR1D BID DPCD LIMD2 MXRA7 RAB3B ARX IGLON5 ATP2B4 CNTNAP5 ENHO TLK1 H1-4 SLC6A1 MGAT5 COX7B CCSER1 PCBD1 RPS15A VCAN PON2 KHDRBS3 BCHE TTC39A MGAT4B PDE4A TCEAL2

Column: ACEL-25-e70494-s001.xls-2_ApoE2_vs_ApoE4_sig_genes-gene
Genes (697): LHX8 CAMK2A NME3 PTMS RPL7 RWDD2B FAIM2 DDX3X KLF6 PRRG3 POU2F2 HCN1 ATP6AP2 CEBPZOS ZSCAN1 SLC7A14 LAMP5 ZFHX3 DBNDD1 STK26 GRIA2 HES4 SELENOH CSRP2 ARPC2 GRID2 MAST4 PPP1R1C LSM5 ARPC5 TMSB15A MPV17 SMIM18 AHI1 EIF1B ENO1 LMAN1 BOK HS6ST2 SPATS2L DDAH2 TMCC1 RDX IL1RAPL1 BEX2 LIMA1 STMN1 PRDX4 CHGB REPS2 MPDZ PHF21B COL1A2 NSG1 TUBB3 RMDN1 TRH RPS4X FKBP2 ROBO1 RAP2B MGLL WNT4 GLRA2 ZDHHC14 RAB4A GAS7 EBF1 BICD1 MANF RPS25 PIGX COL4A6 SLC35D2 NR2F1 MAGI1 PDIA3 ENC1 NRGN C12orf75 CCDC90B PCP4 ID4 GEM SHISA9 DYRK2 OPCML MGST3 PHLDA2 PAM BCL11A ADARB2 ETFB ZNF703 RBP1 RPL18A CCDC50 SPP1 CD24 DOCK5 EEF1B2 SEMA3A PTPRN MEF2C HTR1F POU3F3 SMC1A RAB9A TCEAL6 KLF13 SH3BGRL3 CYSTM1 FGF13 RPS2 KRAS ISL1 PAK3 POU2F1 EVL SEMA5A RPS27A NUDT15 ILRUN TAGLN3 UBE2E3 RPS21 TRHDE ATP5F1E SDC2 ASIC2 GRM5 DOC2B CDK5R1 DLX6 ANXA2 VSTM2L CLIP1 HLA-B ZBTB38 ICA1 MAP1B MZT2A CENPV NGFR ACP5 MARCKS SOSTDC1 RPS13 PPP1R1A TLCD3B SLITRK2 REEP3 RPLP1 MPPED2 TCEAL3 KLF5 PNOC EGR1 RAB9B SCG2 CSRNP3 EFNB2 KCNK10 CELF2 SEZ6L TMSB4X ITFG1 TCEAL7 KCNAB1 NES RPS15A HPCAL1 CDC42EP3 RPLP2 ERP29 RPL30 SEMA6D ACHE CCNI PTPRG PHLDA1 RIC3 CCDC167 IDI1 TUBB4A RHOC PPM1K PWWP3B TMEM47 RELN SIAH3 ASAH1 JPT1 KCNIP4 TMEM132E DCBLD2 BRD3 TENM1 EIF1AX CEP85L LMO4 AHCYL1 RPL15 FERMT2 CEP104 TMOD1 SNX10 SCD BCL11B SSX2IP MPC1 TMEM106C LHFPL6 PLXNA2 RGS17 SLIT2 FNBP1L GUCY1A2 ATF7IP LBH IFI27L1 OCIAD2 ELMO1 TSC22D3 CAPN2 PTPRO AKAP7 MRPS6 ACSL4 ACAT2 UTS2B RETREG1 FXYD7 INAFM1 CADPS DLG2 SSBP2 PPP2R2B IQSEC2 NRXN3 SF3B6 INPP5F RPS9 RORB CD63 SESN3 FABP5 GRM3 GCSH IGSF3 FOXP1 OAZ1 SMPD3 ZNF785 RCAN2 MAP2 SPARC JUND ROBO2 SOX4 CANX DIAPH2 RPS6 RPS11 GLIPR2 PRKAR2B NTRK3 PLCXD3 IRF2BP2 BBX HIGD2A C22orf42 CHST2 LYPD1 RPL5 GAD1 PTPRR NKX6-1 CIRBP SIX3 MCU RPS19 ARHGAP36 MRPS15 TCEAL1 PLXNC1 KCNIP1 PBX3 SPINT2 DUSP6 XKR4 IKBIP LRRN3 PTMA NBL1 CTNND2 CALY RPS24 S100A10 NRP1 PCDHA12 DPF1 CHCHD2 TSPAN5 ARID1B THSD7A KDM5C NCS1 SLC10A4 CHM PDGFD RPS3 FAU CRHBP PPFIA2 DAB1 IGLON5 PTPRD ARHGAP32 PAPPA2 PPP1R15A SCN9A GABRG2 SYT4 VSNL1 NTS SLC25A4 GNG3 ANK3 PKIA MAP1LC3A FLOT2 ADGRL4 GPM6B NEFL KIF26B CD47 CHRM3 DYNC1I1 KLHL29 EID1 SNAP25 NDUFB8 NRP2 VCAN FOXK1 ATXN7L3B DAAM1 ODC1 CELF4 VAT1L HS6ST3 ELOVL5 PCDH7 PKM SEC11C PSMD10 NAP1L3 SLX4IP FAM107B ATP6V0B RPS23 COMT MDH1 HEBP2 SCG3 ONECUT1 RPL26 RPL29 ANKS1B RBFOX1 RPL28 PDXK KIT SCPEP1 NXPH1 IFT57 SQSTM1 TMBIM6 LSM4 SST HLA-C CNN3 LRRTM4 TNNI1 SYT1 CASP3 NNAT RPL27A CAMK2N1 B2M IP6K2 DDC SKA2 LRCH2 HSP90AA1 PDLIM2 BTF3 CACNA2D3 SERTAD4 RND3 MYL12A MT3 RPL23 EZR TCEAL2 SMS DHCR24 TUBB ILK FBXO21 DSEL IGFBP2 RTP1 RPL35 STAT3 FBXW7 SSTR2 EEF1A1 SNRPE CLIC1 SHOC2 CASK NEDD4L RASGRF1 GRIA1 SCRT2 BMERB1 RASEF CPVL PHYHIPL NLGN4X TAC1 IGSF21 RPL9 TMBIM4 MARK1 RAPGEF6 DIO3 VGF RPS14 GPM6A GSTP1 KLHL42 SLC9A7 GAL OLFM1 WIPI1 ITPRID2 TUBA1A UNC5C RUNX1T1 WARS1 SCAMP1 NR4A2 CHML RPL24 ZNF280D RPS12 TLE4 ALKBH3 TENT5A FSTL5 CDKN1C NACA FKBP5 SYNE1 SFRP2 RGS16 DUSP16 TENM3 STMN2 NLRP1 CBX3 NAV2 TENM2 CACNG8 RPRML GOLGA7B CRABP1 ZFHX4 BCHE IGF2R CALR RPL11 PTBP2 CKB IGF2BP3 CNTNAP2 DUSP23 HSP90B1 KIFAP3 SERTAD1 PPP1R17 KAT6B PRRG1 NENF CFAP36 PEG10 LRRN1 NRG1 H2AC25 IDS RPL36A ARL4C PPP1R14B NREP ZEB2 RPS26 PCSK2 TBL1X TIMP1 PAFAH1B3 RHOA OSBPL8 EPHA7 LRRC7 RASD1 GNAI1 GRM7 SGCD TCTA C12orf57 NRXN2 PTP4A3 ZNF467 IRX3 INPP1 CASD1 RANBP17 RHBDD2 IL13RA2 MORF4L2 BTG1 GNG5 UCHL1 DDIT3 JUN NPC2 GABRA5 DNAJC12 NEFM STC1 STOML2 MYT1L FOXG1 IGFBP5 ARFGEF3 CRH ARL4A HCFC1R1 ILDR2 SMAP2 PALMD KCNJ6 USP12 LMO1 GNAS TDRD9 SPOCK3 SOX11 RNASEH2B RIPOR2 PPIB KLHL4 MZT2B PTPDC1 PRKCZ CIAO2B DNASE2B ADNP PLPPR4 RPL35A ALCAM CXXC4 IAH1 TXNIP FBXO30 KHDRBS2 MCUR1 ANKRD11 CHD3 ARHGDIG PGM1 NELFCD RHOBTB3 COMMD9 RGS2 NDST3 ATP13A2 DCX CPE BARX1 MAGEL2 VWC2 ZNF669 ZNF33B SGK1 VAV3 PPP3CA PAG1 HYOU1 SLC6A1 SFRP1 CST3 SSR4 ISLR2 GPATCH2 CDC42 SNCB NKAIN3 FLOT1 SLC1A2 ARPC5L STMN4 P4HB TMSB10 HSPA5 RPL32 DPCD PCDH19 MAP1A LMO3 RAP1GDS1 ST8SIA4 KCTD16 RPS10 FIGN AK5 ITGBL1 RPRM CNIH4 TES DACH2 NCAM2 TOX2 FJX1 USP9X NIPAL1 CAST PDZRN4 HPCA ADCY1 DUSP8 RPL34 NEBL H3-3B FDPS FAM13B H3-3A CITED2 PRKCB HMGB1 RASSF8 UBE2E2 SDK2 TUBB2B SOX2 SEMA3D ELOVL4 KCNMB2 SLIT1 CPNE3 FARP1 PRDX5 NR2F2 SPHKAP SCD5 FRMD4B NYAP2 ARX PGM2L1 SNX7 CHST1 CHD5 EPS15 SOX6 BRINP3 UBA52 NPTXR KCTD12 QKI LRRC26 RPL10 DLX2 RPL10A PXYLP1 CA11 CALCB PLPPR1 COX7A2 RAB3B PIK3R1 RXRG JPT2 PKIB RPL12
